Paper: PMC8948199
Gene lists read by software from the paper's tables and supplementary files (Rummagene). Names were converted to human gene symbols, whatever the organism studied; row order is not kept.

Column: 41598_2022_Article_9214.nxml--Gene_symbol
Genes (6): CHAMP1, CXCL8, HP, IL1B, REPS1, TNF
